Gene lists read by software from the paper's tables and supplementary files (Rummagene). Names were converted to human gene symbols, whatever the organism studied; row order is not kept.

Genes (15): ADCY5, ADRA2A, C2CD4B, CRY2, FADS1, G6PC2, GCK, GCKR, GLIS3, MADD, MTNR1B, PROX1, SLC2A2, SLC30A8, TCF7L2
Column: zdb345.nxml--Nearest_gene_s
Caption: rs13266634, CRY2 rs11605924, GCKR rs780094, and GLIS3 rs7034200 were associated with elevated IFG risk (**Table 5**)  Cross-sectional and longitudinal associations between each SNP and IFG95% CIMTNR1BG6PC2GCKADRA2ADGKB-TMEM195TCF7L2SLC30A8CRY2GCKRSLC2A2GLIS3ADCY5PROX1FADS1MADDC2CD4B

Paper: PMC3012192
